Source: Rummagene, which extracts columns of genes from supplementary tables. Genes are given as human symbols even where the study used another organism, and not in the table's order.

Genes (6): ATM, EGFR, DICER1, FANCM, FH, CBL
Column: IANN_57_2493769.nxml-Table_5-Gene

Paper: PMC12051608
